Paper: PMC6563800
Source: Rummagene, which extracts columns of genes from supplementary tables. Genes are given as human symbols even where the study used another organism, and not in the table's order.

Column: peerj-07-7091-s004.xlsx-MGC803-Unnamed_0; peerj-07-7091-s004.xlsx-AGS-Unnamed_0
Caption: Raw data of qRT-PCR validation  Click here for additional data file
Genes (5): GAPDH, FN1, CDH2, TWIST1, TWIST2
